Paper: PMC12516308
Gene lists read by software from the paper's tables and supplementary files (Rummagene). Names were converted to human gene symbols, whatever the organism studied; row order is not kept.

Column: fcaf372_supplementary_data.docx-4-Gene_symbol
Genes (162): ABI1, ACTB, ADRA1A, AGRN, ALDH1L1, AQP4, ARNT2, ATP1A1, BCL11B, BHLHE22, CALB1, CALM3, CAMK2A, CAMKV, CAP2, CASD1, CD24, CEBPD, CELSR2, CHGB, CLPB, CNGB1, CNIH2, COL1A2, COL25A1, COL4A2, COL6A3, CPLX2, CST3, CTNND1, CUX2, CYFIP2, DAPK1, DCC, DCN, DOCK4, DPYSL4, EEF1A1, ENAH, ENC1, EPHA7, ETV1, ETV5, FEZF2, FLRT1, FLRT3, FOS, FOXG1, GABRA1, GAD1, GAD2, GADD45G, GFAP, GNAL, GNAQ, GRIA1, GRIA2, GRID2, GRIP1, GRK3, GTF2H2, HES6, HPCA, ITGA7, ITGA8, JAG1, JUN, KCNIP2, KCNJ3, KCNJ6, KLHL2, KLHL5, KSR1, LRRTM3, MAG, MAML2, MAP4, MAPK1, MBP, MCOLN3, MEF2A, MEF2C, MOG, MT-ND1, MT-ND4L, MT-ND5, MT2A, MT3, MYT1L, NACC2, NAPB, NCDN, NCOA1, NEFM, NEUROD6, NFIA, NNAT, NPAS3, NPTXR, NRG3, NRGN, NRP1, NRP2, NSMF, NXPH1, OLIG1, OLIG2, PALMD, PAX6, PCDH11X, PCDH15, PCDH8, PCDH9, PCSK5, PEG10, PEG3, PLPPR4, PLXNA4, PRKCA, PRKCE, PRKCG, PRNP, PROX1, PTK2B, PTPRC, PTPRD, PTPRZ1, RBFOX3, RIN1, SATB2, SEMA5A, SGK1, SHISA6, SLC17A7, SLC1A2, SLC7A11, SLIT1, SLIT2, SLIT3, SNAP25, SORT1, SOX11, SPARCL1, SPON1, SSTR2, SYNGR1, SYNPR, TANC1, TBR1, THY1, TIAM1, TLE4, TMEM215, TMSB4X, TRPM3, UNC5D, WIPF3, ZBTB20, ZFHX4, ZFPM2, ZIC1, ZNF608
